Source: Rummagene, which extracts columns of genes from supplementary tables. Genes are given as human symbols even where the study used another organism, and not in the table's order.

Genes (19): ABCA1, ABHD2, ACSL1, AGPAT2, APOBR, CAV3, CD36, CIDEA, CPT1A, FBXW7, IL6, LIPF, LPCAT1, MEST, MGLL, MTTP, NKX2-3, NR1H3, PCSK9
Column: pone.0208048.s003.docx-0-Gene_name
Caption: (Fig 5). Genes involved in the GO terms in Fig 5 are listed in **S1 Table**  Genes changed by EPA vs. PA in myotubes.Genes in the GO terms”Neutral lipid metabolic process” (GO:0006638) and”Regulation of lipid storage” (GO:0010883) that is changed (p<0.05) for EPA vs. PA are presented. Myotubes from three donors were incubated with PA or EPA (100 μM) for 24 h and then harvested for RNA isolation. Gene expression was measured by Affymetrix human NuGO GeneChip arrays and analysis performed in Partek Genomics Suite 6.6. software. EPA, eicosapentaenoic acid; PA, palmitic acid.(DOCX)  Click here for additional data file

Genes (1572): AADAT, ABAT, ABCA1, ABCA8, ABCB7, ABCC5, ABCD4, ABHD10, ABHD2, ABITRAM, ACADSB, ACHE, ACKR4, ACOT7, ACSL1, ACSS2, ACTA2, ACTB, ACTC1, ACVR2A, ADAD1, ADAM18, ADAMTS19, ADAMTS3, ADAMTS5, ADAMTS9, ADAMTSL4, ADARB1, ADCK1, ADGRB1, ADGRF3, ADGRG1, ADGRG6, ADGRL2, ADIPOR1, ADIPOR2, ADORA2B, ADRB2, ADTRP, AGFG2, AGPAT2, AGTR1, AGXT, AHSP, AJUBA, AKAP1, AKR1C8, ALAD, ALDH1A1, ALPK2, ALS2, ALS2CL, AMDHD2, AMER2, AMER3, AMPH, ANGPT1, ANGPTL1, ANGPTL4, ANGPTL7, ANKRD13A, ANKRD28, ANKRD34A, ANKS1A, ANTXR1, ANTXR2, ANXA3, ANXA7, AOX1, APCS, APOBEC2, APOBR, APOL5, APPL2, ARAP3, ARB2A, ARC, ARHGAP22, ARHGAP23, ARHGAP27, ARHGAP28, ARHGDIB, ARHGEF3, ARID4B, ARID5B, ARL4C, ARL5B, ARL6IP1, ARMC10, ARRB2, ARRDC4, ASB10, ASB5, ASPG, ASPN, ATG2B, ATG4A, ATP11A, ATP1A2, ATP1B4, ATP2B4, ATP6V0C, ATP6V1B2, ATP6V1H, ATP9A, ATXN7, AVPI1, AXIN2, B3GALT2, B3GALT6, B3GNT4, BAG3, BAIAP2L2, BAMBI, BATF3, BAZ2B, BBOF1, BCAS1, BCAS2, BCAT1, BCAT2, BCL2L2, BHMT, BICD2, BLNK, BLTP3A, BNIP2, BNIP3, BPIFB3, BRD10, BRD8, BRI3, BRINP2, BTG2, BTN2A1, BTNL3, BUD23, C11orf24, C11orf68, C11orf96, C17orf100, C18orf54, C1QL2, C1RL, C1S, C1orf159, C1orf198, C1orf21, C1orf35, C22orf15, C2CD3, C2CD4A, C5, C5orf24, C8orf33, C8orf58, C9orf152, CAB39, CABP1, CABYR, CADM2, CADPS2, CALCOCO1, CALD1, CAMK2D, CAMK2N1, CAMTA2, CANX, CAP1, CAPG, CAPN2, CASD1, CASQ2, CASZ1, CATSPERD, CAV3, CAVIN2, CBX7, CCBE1, CCDC110, CCDC117, CCDC13, CCDC136, CCDC175, CCDC28B, CCDC3, CCDC63, CCDC85A, CCDC85B, CCDC86, CCDC88B, CCDC9B, CCL13, CCL2, CCL23, CCM2, CCNC, CCND1, CCND3, CCNE2, CCNG1, CCNP, CCT6A, CD36, CD47, CD59, CDC23, CDC42EP1, CDC45, CDC50A, CDC50B, CDCA7, CDCP1, CDH11, CDH13, CDH16, CDH4, CDK10, CDK18, CDK2AP2, CDK4, CDKN1A, CDYL, CDYL2, CEACAM20, CEACAM6, CEBPG, CELF1, CELSR3, CEMIP2, CENPC, CEP112, CEP126, CEP44, CEP68, CERS4, CERS5, CFAP119, CFAP46, CFAP57, CFAP69, CHAC1, CHGA, CHN1, CHN2, CHRNA6, CHST10, CHST7, CHTOP, CIAO3, CIDEA, CIDEC, CILK1, CIMAP1C, CIMIP1, CLASP2, CLCN3, CLCNKB, CLDN14, CLEC3B, CLEC4C, CLIP4, CLN3, CLN6, CLSTN2, CLTA, CLUL1, CNGB3, CNIH3, CNKSR2, CNTN3, COBLL1, COL12A1, COL13A1, COL3A1, COL4A5, COL5A2, COL9A3, COLEC12, COPS9, COQ10B, CORIN, COX20, COX4I2, COXFA4L2, CPA4, CPD, CPED1, CPM, CPNE6, CPNE7, CPNE8, CPO, CPQ, CPT1A, CPZ, CRACD, CRCT1, CRELD1, CRHBP, CRIP2, CRISPLD2, CROT, CRYAB, CRYM, CSF3R, CTDSP2, CTDSPL, CTF1, CTH, CTNNAL1, CTNS, CTSH, CTTNBP2NL, CUL4A, CXCL1, CXCL12, CXCL16, CXCL2, CXCL5, CXCL8, CXXC5, CYB561A3, CYBRD1, CYP26B1, CYP2R1, CYP4F12, CYP4F2, CYSTM1, CYTH3, CYYR1, DAAM1, DACT1, DALRD3, DAPK1, DBF4B, DBNDD1, DBT, DCAF6, DCAF8, DCBLD2, DCDC1, DCN, DDAH1, DDIT4, DDIT4L, DDX56, DEK, DENND1B, DEPP1, DEPTOR, DESI1, DESI2, DHCR24, DHRS3, DHX40, DIPK2A, DIRAS2, DKK1, DLAT, DLGAP5, DLX3, DMBT1, DNAAF4, DNAJB6, DNAJB9, DNAJC1, DNAJC27, DNAJC6, DNER, DNMBP, DNMT3A, DOCK4, DOK5, DOLPP1, DRAP1, DRC11, DRD1, DRGX, DSE, DSG2, DSTYK, DTD1, DTL, DTX4, DUOX2, DUSP10, DUSP6, DYNC1I1, DYNC2I1, DYRK3, E2F7, EAPP, EBF1, EBF3, EBLN1, EBP, ECHDC1, ECM2, ECRG4, EDDM3A, EDEM2, EDN1, EEF1A1, EEF2, EEFSEC, EFEMP1, EFHD1, EFHD2, EFNB2, EFS, EHF, EHHADH, EIF2D, EIF3L, EIF4EBP1, EIF4EBP2, EIF5, ELAPOR1, ELFN1, ELMOD2, ELOVL1, ELOVL6, ELP1, EMILIN1, EMP2, ENO1, ENO2, ENO4, ENOSF1, ENOX2, ENTPD6, EPB41L2, EPB41L3, EPDR1, EPHB3, EPHB6, EPHX2, EPM2AIP1, ERC2, ERCC3, EREG, ERG28, ERMAP, ESR1, ETV5, EWSR1, EXPH5, EYA1, F2RL1, FADS2, FAM110B, FAM174C, FAM180A, FAM180B, FAM20A, FAM234B, FAM8A1, FBLN5, FBXO21, FBXO32, FBXW2, FBXW7, FBXW9, FCER1A, FER1L5, FES, FGF14, FGF7, FHL1, FIBCD1, FIGN, FILIP1L, FKBP1B, FLG, FLYWCH2, FMO1, FMO2, FMO3, FOLR1, FOS, FOSL1, FOXD2, FOXO1, FOXS1, FRAT1, FREM3, FRMD5, FRMPD4, FRY, FRZB, FSD1L, FSTL1, FSTL3, FSTL4, FTH1, FUS, FUT8, FUT9, FZD10, FZD2, FZD7, G6PC3, GABRB2, GAL, GALC, GAS1, GAS2L1, GASK1B, GAST, GATD1, GCK, GDF15, GDF6, GDPD5, GEM, GGT5, GHR, GIPC2, GJD4, GLCCI1, GLRX2, GLS, GLT8D2, GLUD1, GMPR2, GNA14, GNAT1, GNL1, GNPDA1, GNPNAT1, GNRHR, GOLGA5, GOLPH3L, GOT1, GPBP1, GPC4, GPC5, GPR137, GPR137C, GPR68, GPRASP1, GPSM3, GPX2, GRAMD2B, GRAP, GRIK1, GRK5, GSDMC, GSPT2, GSTK1, GSTM4, GSTO1, GTPBP2, GUCY2F, GYG2, GYS2, H2BC21, H3C7, HABP4, HACD4, HACL2, HAND2, HAS1, HBP1, HEATR4, HEBP1, HECA, HENMT1, HERPUD1, HES2, HES7, HEYL, HHAT, HIPK3, HMCES, HMGCL, HMGCR, HMGCS1, HMOX1, HNMT, HNRNPDL, HNRNPL, HNRNPUL1, HOGA1, HOXA11, HOXA3, HOXA5, HOXC8, HPS1, HRAS, HRC, HRG, HS1BP3, HS3ST3B1, HSD17B4, HSD17B6, HSD17B8, HSD3B1, HSD3B7, HSP90B1, HSPA1B, HSPA2, HSPA9, HSPBAP1, HTR1A, HYKK, IER2, IER3, IFI35, IFT22, IGDCC4, IGF1, IKBKE, IL11RA, IL13RA1, IL17RC, IL18, IL1R1, IL20RA, IL21R, IL25, IL6, IL6R, IMP4, INA, INMT, INSYN2A, IP6K2, IRAG1, IRAK2, IRF2BPL, IRF8, IRX1, IST1, ITGA6, ITGB1BP2, ITGB2, ITGB4, ITGB8, ITGBL1, ITIH3, ITPR1, ITSN1, IVD, JAM2, JAZF1, JCAD, JMJD6, JPH3, JSRP1, JUND, KAT2B, KBTBD7, KCNA1, KCNA5, KCNG1, KCNG2, KCNH8, KCNIP2, KCNN1, KCNN4, KCNS1, KCNT2, KCP, KCTD3, KDM7A, KDSR, KHDC4, KIAA1549L, KIAA1755, KIFC2, KIR3DL2, KISS1, KLF11, KLF5, KLF6, KPNA7, KRT13, KRT36, KRTAP10-8, KRTAP22-1, KRTAP6-1, L3MBTL3, LACTB, LAMA2, LAMA4, LAMB1, LAMC2, LAMP3, LANCL1, LATS2, LBH, LCE4A, LCK, LEFTY1, LEPR, LEPROT, LETM1, LHFPL2, LHX4, LIF, LIMA1, LIMCH1, LIMK1, LIN28A, LIPF, LKAAEAR1, LMBR1, LMCD1, LMNA, LMTK2, LOC728392, LOC728743, LONRF1, LPAR6, LPCAT1, LPCAT3, LPGAT1, LRATD1, LRFN2, LRIT1, LRP11, LRRC1, LRRC14, LRRC28, LRRC49, LRRC9, LRRN1, LRRN3, LSM14A, LSM4, LSP1, LTA, LTA4H, LTO1, LYPD2, LYPD5, LYPD6, LYPD6B, MACF1, MAF, MAGEB18, MAGEB3, MAJIN, MAL2, MAMDC2, MAML2, MAMLD1, MAN1A2, MAN1C1, MANSC1, MAOA, MAP2, MAP3K7, MAP3K8, MAP6D1, MAPK13, MAPKAPK3, MAPKBP1, MARCKS, MASP1, MAST4, MCCC1, MCM6, MCU, MCUB, MDFI, MDN1, MED20, MED29, MEGF9, MEIS1, MEST, METAP1, METRNL, METTL23, METTL27, MFAP2, MFAP3L, MFAP4, MFAP5, MFSD6, MGARP, MGAT5, MGLL, MICU1, MICU3, MID1, MIMS1, MINAR2, MIPEP, MITF, MLKL, MLLT10, MLPH, MME, MN1, MOB3B, MOCOS, MOG, MOS, MOV10L1, MPV17L2, MR1, MRE11, MREG, MRNIP, MRPL2, MS4A1, MS4A14, MSANTD3, MSANTD4, MSMO1, MSRB1, MSTN, MT1F, MT1G, MT1X, MT2A, MTCH1, MTFR1L, MTTP, MTURN, MTUS1, MYBPC3, MYC, MYCBP2, MYF5, MYH1, MYH10, MYH2, MYH8, MYO5A, MYO7A, MYPOP, N4BP2L1, NAB1, NADK, NAMPT, NANOS2, NAV3, NBR1, NDC80, NDRG3, NDST3, NECTIN1, NEDD4L, NEFL, NEIL1, NEIL2, NEK11, NEK6, NEU1, NEXMIF, NFAM1, NFATC2, NFATC4, NFIA, NFKBIB, NFYB, NGF, NGLY1, NIBAN1, NID1, NIN, NINL, NIPA2, NIPSNAP3B, NKX2-3, NKX3-2, NLGN1, NLRP3, NLRP9, NMB, NMRK2, NMUR2, NNMT, NNT, NOVA2, NPAS1, NPNT, NPR3, NPRL3, NPSR1, NPY1R, NR1D1, NR1H3, NR1I2, NR2C2, NR2C2AP, NRK, NRSN1, NRXN3, NT5C3A, NT5DC2, NTF3, NUAK1, NUDT10, NXN, NXPE1, NXT1, OAF, OAS1, OBSL1, OCIAD1, OGFOD3, OGN, OLFML2B, OLFML3, OLR1, OMD, OMP, OPN3, OR10J1, OR11H6, OR12D3, OR1A1, OR1N1, OR4K14, OR52A1, OR5AN1, OR5V1, OR5W2, OR6B3, OR6C76, OR8J1, ORAI1, OSBPL9, OSGIN1, OSR2, OTUB2, OTUD1, OVCH2, OXCT1, OXT, P3H2, P4HA2, PAG1, PALD1, PALS1, PANK2, PAQR4, PATE2, PAX7, PAX8, PBLD, PBX1, PCBP2, PCDH12, PCDHB12, PCDHB5, PCMTD1, PCMTD2, PCSK4, PCSK9, PCYOX1, PCYT2, PDE1C, PDE4A, PDGFC, PDGFD, PDGFRA, PDGFRL, PDIK1L, PDZRN3, PEAK1, PEAR1, PEDS1, PELI2, PEPD, PEX5, PFAS, PFKP, PGGT1B, PGPEP1L, PHACTR2, PHAF1, PHEX, PHLPP1, PIAS1, PIGG, PIGL, PIH1D2, PIK3R1, PIK3R3, PIM1, PIM3, PINK1, PIP4K2A, PITX2, PITX3, PKP4, PLA2R1, PLAGL1, PLCB4, PLCH1, PLCL1, PLD1, PLD4, PLEKHA7, PLEKHF1, PLEKHH1, PLIN1, PLIN2, PLK2, PLK3, PLP2, PLPP1, PLPP3, PLRG1, PLS1, PLSCR4, PLXNC1, PNPLA4, PNPLA5, POLD2, POU2F1, PPFIBP2, PPIF, PPM1D, PPME1, PPP1R12A, PPP1R14C, PPP1R15A, PPP1R1B, PPP2R3B, PPP3CB, PPP5C, PPT1, PPY, PRAG1, PRAM1, PRCP, PRDM12, PRDM4, PRDM5, PRDM8, PREPL, PRF1, PRG2, PRICKLE1, PRICKLE2, PRKAG2, PRKAG3, PRKCI, PRKD1, PRKX, PRL, PRM1, PRND, PROCA1, PROS1, PRPF3, PRR15, PRR18, PRSS3, PRSS48, PRTFDC1, PRTG, PRUNE2, PSAPL1, PSAT1, PSMB11, PTCH1, PTGER1, PTGER2, PTGES2, PTGFR, PTGFRN, PTGIS, PTPN13, PTPN21, PTPN7, PTPRJ, PTPRM, PTPRN2, PTTG1IP, PUS7, PXMP4, PYCR1, PYGL, RAB10, RAB17, RAB19, RAB27B, RAB31, RAB32, RAB36, RAB40B, RAB44, RABEPK, RAC1, RACK1, RAD51, RAI2, RALA, RAMP3, RANBP9, RANGAP1, RAPH1, RARB, RASSF2, RASSF3, RASSF9, RBFOX2, RBM24, RBM38, RBM44, RBM4B, RBMS2, RBSN, RCAN2, RCBTB2, RDH10, RECK, REEP1, RENBP, RFC1, RFNG, RFTN1, RFX5, RGN, RGS16, RGS17, RGS18, RGS20, RGS6, RGS7, RHBDD1, RHOBTB3, RHOC, RHPN1, RIC1, RIMS1, RIPOR2, RMND1, RNASEH2A, RND3, RNF103, RNF144B, RNF145, RNF150, RNF182, RNF20, RNF212, RNF213, RNF24, RNF38, RNH1, ROBO3, ROR2, ROS1, RPP40, RPS4Y2, RPS6KB2, RRAGC, RRP9, RSPO3, RSPO4, RTKN, RTTN, RUBCNL, RUNX1T1, S100A16, S1PR1, S1PR3, SAMHD1, SAP30BP, SASH1, SASS6, SATB1, SAXO5, SC5D, SCAF11, SCD, SCG2, SCG3, SCIN, SCN2A, SCN3A, SCN4A, SCRN3, SCUBE3, SEC14L4, SEC24D, SEC31B, SELENBP1, SELENOI, SELENOP, SEPTIN11, SEPTIN6, SERINC1, SERPINB1, SERPINB13, SERPINB4, SERPINB7, SERPINF2, SERPINI1, SESN1, SESN3, SF3B1, SFRP2, SFRP4, SFTPB, SFXN4, SGMS1, SH2B3, SH3BP5, SH3D19, SH3RF2, SHB, SHISAL1, SHISAL2B, SHOX2, SHROOM3, SIGMAR1, SIM1, SIRPG, SIRT7, SKAP2, SLAIN1, SLC16A3, SLC16A5, SLC17A9, SLC19A1, SLC1A5, SLC20A1, SLC22A12, SLC25A27, SLC25A29, SLC25A32, SLC25A39, SLC2A3, SLC30A1, SLC31A2, SLC33A1, SLC34A1, SLC35A2, SLC35B2, SLC35D1, SLC35E3, SLC35F6, SLC38A7, SLC39A1, SLC39A10, SLC39A14, SLC39A3, SLC3A2, SLC40A1, SLC41A1, SLC44A1, SLC44A5, SLC46A3, SLC4A4, SLC52A1, SLC52A2, SLC5A7, SLC5A9, SLC61A1, SLC66A1, SLC6A15, SLC6A5, SLC6A6, SLC9A6, SLCO1C1, SLFN12, SLFN5, SLITRK4, SMAD3, SMARCA1, SMIM29, SMPDL3A, SMURF2, SNAI2, SNAP47, SNN, SNU13, SNX21, SNX22, SORBS2, SORL1, SOS1, SOS2, SOX4, SPAG4, SPARC, SPATA33, SPHK1, SPIC, SPIDR, SPINK1, SPMIP10, SPNS3, SPOCD1, SPP2, SPRING1, SPRY1, SPRY4, SPTBN1, SPTLC2, SQLE, SQOR, SQSTM1, SREBF1, SRM, SRP72, SS18L1, SSBP2, SSH2, SSPN, STAC, STARD13, STAU2, STC2, STEAP1B, STEAP4, STK32C, STK33, STMN2, STOM, STON1, STS, STUB1, STX1A, STX3, STX4, STX7, STXBP5, STYK1, SULF1, SULF2, SULT4A1, SUPV3L1, SURF2, SYNC, SYNDIG1, SYNPO2, SYT6, SYT8, SYVN1, TAB2, TAC3, TACC2, TAF1, TAFA2, TAP2, TAPT1, TAS2R19, TAS2R4, TAS2R5, TASOR, TASP1, TBC1D1, TBC1D12, TBK1, TCEANC2, TCF15, TCF7L1, TCF7L2, TCIM, TCIRG1, TDO2, TDRD5, TEAD1, TEAD2, TEK, TENT5B, TERF2IP, TES, TEX13B, TEX14, TEX55, TF, TFAP4, TFDP2, TGFB3, TGFBR1, THNSL2, THRB, TIA1, TIAM1, TIGD4, TIGD5, TIPE3, TLCD3A, TLE4, TLR7, TLX1, TM4SF20, TM4SF4, TMCO1, TMCO6, TMEFF2, TMEM108, TMEM117, TMEM119, TMEM121, TMEM131, TMEM132A, TMEM132D, TMEM151A, TMEM178A, TMEM182, TMEM198, TMEM221, TMEM223, TMEM232, TMEM245, TMEM255A, TMEM35A, TMEM47, TMEM50A, TMEM50B, TMEM54, TMEM63B, TMEM87A, TMSB15A, TMT1A, TMTC1, TMTC4, TMX3, TNFAIP1, TNFAIP3, TNFRSF11B, TNFRSF12A, TNFRSF21, TNFSF10, TNFSF4, TNKS, TNNC1, TOLLIP, TOMM20L, TOP2B, TP53I3, TP53INP2, TP53TG5, TP63, TP73, TPD52L1, TPRN, TRAFD1, TREML4, TRIB3, TRIM22, TRIM25, TRIM47, TRIM8, TRIML2, TSEN54, TSLP, TSNARE1, TSPAN12, TSPAN3, TSPAN7, TSPO, TSPYL6, TSTD2, TTC12, TTC27, TTC28, TTC39A, TTC39C, TTC9, TTLL11, TTLL8, TTPAL, TUB, TUFT1, TUSC2, TXNDC16, TXNIP, TYMP, UAP1, UAP1L1, UBAP1, UBE2J1, UBE2W, UBP1, UBTD2, UBXN11, UBXN7, UCK1, UCP2, UGCG, UGP2, UGT3A1, ULBP3, UNC5CL, UPB1, UPP1, URB2, USP39, UTP20, UTP25, VASH1, VEGFB, VGLL2, VGLL3, VIT, VSIG1, VSIR, VSTM4, VTI1A, VTN, VWA1, WARS2, WASHC5, WDFY1, WDFY4, WEE1, WFDC13, WNK2, WNT10A, WNT2, WRNIP1, WTIP, XG, XPO7, YIF1A, YPEL2, YPEL3, YWHAH, ZBTB18, ZBTB21, ZBTB33, ZBTB42, ZBTB5, ZC3H6, ZC3HC1, ZDBF2, ZDHHC14, ZDHHC23, ZEB2, ZFP36, ZFP36L2, ZFP37, ZFP90, ZFR2, ZHX2, ZKSCAN1, ZMYND19, ZNF106, ZNF107, ZNF16, ZNF189, ZNF205, ZNF266, ZNF30, ZNF300, ZNF362, ZNF397, ZNF415, ZNF423, ZNF436, ZNF441, ZNF503, ZNF525, ZNF568, ZNF607, ZNF610, ZNF614, ZNF627, ZNF665, ZNF677, ZNF682, ZNF699, ZNF709, ZNF711, ZNF786, ZNF823, ZSCAN26
Column: pone.0208048.s004.xlsx-Sheet1-Gene_name
Caption: S1 Table. All genes that were differently regulated (EPA vs. PA) are listed in **S2 Table**  Genes changed by EPA vs. PA in myotubes.Genes that is changed (p<0.05) for EPA vs. PA are presented. Myotubes from three donors were incubated with PA or EPA (100 μM) for 24 h and then harvested for RNA isolation. Gene expression was measured by Affymetrix human NuGO GeneChip arrays and analysis performed in Partek Genomics Suite 6.6. software. EPA, eicosapentaenoic acid; PA, palmitic acid.(XLSX)  Click here for additional data file

Paper: PMC6264501
